Paper: PMC12095776 (part 2 of 2)
Gene lists read by software from the paper's tables and supplementary files (Rummagene). Names were converted to human gene symbols, whatever the organism studied; row order is not kept.

Column: 41467_2025_60084_MOESM10_ESM.xlsx-Protein_dataset-Unnamed_2
Genes (1966): CLTB, HADH, RALA, PSMA4, PPIL3, NDUFA9, BZW1, STX7, PLAUR, PIP4K2A, HSP90B1, NUFIP2, HNRNPA0, TCERG1, ACAA1, ARHGEF6, SERPINB3, RPS25, BID, HSP90AB1, GAPDH, CD40, LRPAP1, BIN1, HLA-DMB, CNDP2, EHD4, UCHL5, BORCS6, CD163, PDIA4, SAE1, RAP2C, HAGH, MYCBP, ACP5, S100A14, PTPN6, NCK1, DCPS, SDF2L1, EHBP1L1, JPT1, DCTN2, MYBBP1A, PEBP1, TAOK3, HAL, CCT7, HSPB1, KHSRP, TPT1, CORO7, WASHC2A, ACTA1, CTSA, ADK, TACC1, HLA-DQA1, CLPP, LPP, RPS23, NAAA, SMS, CCS, NCEH1, AGL, SPCS3, DHRS4, CD9, SEC16A, NDUFS3, SP100, MMAB, ETF1, DIP2B, ELOB, GNAI3, PSMB5, GET3, PPP2R2A, NCF1, RUVBL1, EEF2, CASP1, YPEL5, BPNT2, AP2A2, TXNDC9, DNPH1, MTOR, CARHSP1, GM2A, AK2, MDH2, SNX2, LGMN, SRPK2, MYH14, VAMP3, FIS1, COPS7A, BAX, ZNF185, LCP1, CNOT2, GRPEL1, SYNE2, STIM1, COMT, ZFYVE16, CBX3, NCBP1, PDS5A, COMMD9, ADSS2, CD84, EEF1G, WDR77, CERT1, HNRNPA1, MYH6, MOB1A, SAMHD1, SUCLG1, AHSA1, SH3BGRL3, COPA, RMDN1, APRT, SMR3B, SDHA, TMEM205, PSMD13, PPM1F, DYNLT1, RPL23, SQSTM1, PSMD11, FEN1, JUP, DNAJC3, ZC3HAV1, CD209, RPL14, MSN, TRAPPC2B, KPLCE, DSTN, PPP1CC, GLG1, RBM8A, IDH2, RPL34, RPL22, EPS15L1, DUT, HSPD1, NDUFA7, ITGA5, FCHO2, MSRA, RPS13, SH3GL1, VCP, UGGT1, PPP1R11, HSP90AA1, USP39, RANBP9, GMIP, COMMD10, HNRNPK, DARS1, RPL13, COPG1, MT-CO2, GNPDA1, RPS15, RAB31, PRRC2A, NUP62, RPS6, SYCP1, RPL27, PLBD1, MAP7D1, SLAIN2, VAT1, MYO18A, IFI16, SBSN, CTSD, CLIC4, MIA3, MBNL1, STIP1, MPO, PDCD6IP, LAIR1, LRRFIP1, PRRC2C, DOK3, ARPC3, VARS1, BRK1, STING1, GYG1, SRP19, LAMTOR4, ARCN1, EIF3J, LUC7L2, GIT2, PTPA, RANBP1, LYAR, ETHE1, H1-2, PA2G4, QDPR, IGHMBP2, CDC5L, FKBP5, ALDOA, BUB3, ENSA, QKI, NMT1, CNPY2, ANXA5, HMOX2, MICAL1, GORASP2, COLEC12, MAPKAPK3, EIF1, SPART, EDF1, RARS1, HOMER3, CCDC124, DNAJB11, LRRC47, PABPN1, OGDH, TSLIG3B, CIAPIN1, RPL35A, FAH, PDIA6, TIGAR, SMNDC1, EFR3A, KTN1, SET, IARS1, DDOST, ARPC4, PRPF6, ATP6AP1, A2ML1, FLOT1, EPHX1, VAMP8, OSCAR, GOLGA2, IL4I1, ARHGAP1, FCGRT, BPNT1, A2M, RPS3, RHOG, MVD, SNX12, S100A11, RAC1, HNRNPDL, MACF1, ADISSP, SELENOF, PSMC4, ARPC1B, ACAT1, DNAJC7, APOD, CYFIP1, H1-4, ACO1, SRSF11, GMFG, TOMM22, PRCP, TLR8, MAT2B, PSMB8, S100A6, TSPO, HARS1, YWHAQ, SNRPG, IL1RN, ABHD14B, HNRNPUL2, KATNAL2, NDUFS2, SORBS3, RTN4, UBA2, TNS3, DDX21, ACO2, RPLP2, PTGR1, PSMB10, TMED10, CTTNBP2NL, STAM, PPP1R14B, SKP1, ASRGL1, HPCAL1, IL36G, ALDH4A1, TYROBP, ERO1A, RTN1, ZC3H15, ARFIP1, PRKACA, ANP32B, PNPLA6, HIBADH, MRPS35, PPCS, MRPS31, ABCF1, CLTA, APEH, FTL, ATOX1, SNAP29, RAB1A, RPRD1B, SNX3, NUCKS1, RAB8A, TUBB8, HLA-C, VPS29, TP53RK, NAP1L4, MCM3, DYNLL1, LARP4, SNRPD1, CD63, SYAP1, FKBP3, IDH3A, UBE2I, CYRIB, PSMC5, DDX39B, DDX24, MYL6, RPL21, EEF1B2, KPNB1, AP2B1, VPS4B, PRKCSH, RP2, PCYT1A, MANF, RPE, PHB2, HOOK3, CLASP2, NIPSNAP2, ATP6V1A, ANXA4, MAP2K1, RPL26L1, UBQLN2, SLC1A5, TPD52L2, PSME2, SPARC, TTR, CALML5, COPS9, RCN1, TIMM44, PRDX2, MAT2A, HLA-B, POF1B, RAVER1, MAPK1, FGR, CAPZB, HADHB, SCPEP1, KRAS, DDI2, HDLBP, CSDE1, EIF5A, IMPDH1, NUCB1, SOD2, TKT, MCEMP1, GRN, SLC4A2, TPI1, UBQLN4, COPE, NPC1, MAP4, AP2A1, M6PR, IL1B, NUDCD2, GGCT, CAT, HSD17B12, AK3, EFTUD2, HNRNPAB, PITPNA, EPRS1, VDAC2, SUCLG2, HBB, DPP3, LACTB, TMSB10, RCSD1, PIN1, ASAH1, INF2, PTGES3, WIPF1, TIPE2, C1QA, HUWE1, FLOT2, HCFC1, IRF5, ATP6V1E1, SLTM, PCMT1, PGD, GRIPAP1, CALR, SSBP1, CHCHD3, DHX36, SLC3A2, CDA, TXNRD1, HDGFL2, CDC42, RAP1B, COQ9, GALK1, GUSB, CHP1, BKGD, LAP3, LETM1, FERMT3, NRGN, SRP9, RAB5B, RPL12, RNASET2, NIBAN1, OSBPL8, RTCB, SLIRP, PLBD2, ZNF622, EIF4H, PHB1, ACBD3, CPA4, ANXA11, TXN, TCEA1, SYNCRIP, CSNK2A1, MRPL41, PYCARD, DYNLRB1, KCMF1, SFPQ, COPB2, SH3KBP1, SF3B2, AKR1C3, IFI35, AP3D1, FUS, PDCL, AP2M1, DIAPH1, TSLIG1, PTGES2, IMPA1, YWHAE, RPL19, ASAP1, RAB14, GMPR2, ARPC5L, WASHC3, PDLIM2, HNRNPA2B1, SLK, PFN1, TNFAIP8, NME2, SKAP2, PSMB7, UBE2V1, STX3, U2AF2, EIPR1, VDAC1, ACOX1, BLVRA, SH3BP1, ALDOC, ACSL1, LYPLA2, MVP, LILRB3, RAB18, NDRG1, ATP6V1F, TUBA1B, PPFIA1, PGP, EIF4G2, AGFG1, PRPSAP2, SMARCE1, RALB, CHMP5, UBL4A, NDUFV1, RPL8, DHX30, MYO5A, RPS27L, DSP, RAB7A, CRK, S100A4, TCOF1, GSDMA, TPMT, GNB4, PRDX1, WARS1, ADAM10, UBE2L3, TIMM13, CUTA, TEP1, SCAMP2, UPF1, NACA, PLPBP, GALM, ADH5, RPS12, PSMA1, EIF3B, IL16, PTBP3, SNTB1, NANS, PSMC3, CLINT1, TGM3, SVIL, GYS1, DLAT, EIF3M, NAGA, NUBP1, STK24, DLD, LYPLA1, TPM3, AAK1, LSM5, DCTN3, EZR, ARHGAP45, BLOC1S1, NPL, OVCA2, PKM, ATP5F1C, RPS24, ILK, ADGRE3, DSG1, TIMM8B, TKFC, UBE2N, TUBA4A, ATP10B, DHX9, ZFR, SAMSN1, EIF6, TAX1BP3, HGS, CAB39, CD2AP, SNRPC, RPS18, RPL15, DTYMK, MESD, AKR1A1, APEX1, CYB5R3, GRB2, EMC2, LASP1, KHDRBS1, PPP1CA, CANX, PLEC, SPN, EPB41L3, IGBP1, RANGAP1, ACTN4, PTPRC, FYB1, TPP1, ALDH9A1, ARF4, BANF1, MIEN1, ATP5MF, DAZAP1, DDX3X, NCSTN, PDCD10, RPS2, MTDH, DCHS2, PRKCD, HMGCS1, ABRACL, PAK2, BAG6, BLVRB, SYK, RPS26, DNAJA1, AHNAK, RUFY1, BTF3L4, PABPC1, LARS1, CNPY3, HINT2, NMNAT1, GLMP, IGF2R, HSBP1, NUDT1, RPL30, KIF5B, ATP5F1A, UBE2V2, PEX14, TXNDC17, ARG1, RPL3, GLRX, NASP, PFDN2, H2AC14, DENND4C, BICD2, RNH1, P4HA1, TARDBP, IGSF6, MRRF, NSF, PARVG, RSL1D1, HLA-DRB4, COMMD3, COX5B, CYB5A, CAPRIN1, PSMA3, NUTF2, EPB41, GPI, MAPRE2, PNP, RAB32, DOCK2, SRP54, BOD1L1, P4HB, JPT2, CD58, HCK, RPL9, DPYSL2, EIF3F, TMOD3, VAPA, FKBP15, HSPA1B, XRCC6, QARS1, METAP2, PNPO, RAB6A, LMNA, MNDA, LACTB2, DIABLO, TAF15, CLIP1, HMOX1, CCAR2, GDI2, PAFAH1B1, DHX15, TWF2, SNRPD3, HMGCL, ARPIN, TNS1, TGM1, ECHDC1, SRSF6, ANP32E, PSMD7, HLA-DMA, CPNE1, GNAI2, AGA, RPL23A, ACADM, NUDT5, PCYT2, TBC1D9B, RPN2, PLXDC2, NME1, IQGAP1, TOR1AIP1, BST1, KLK7, MTHFD2, STX11, STK10, YWHAZ, GAA, PPM1G, GLIPR2, RPS16, SPI1, HINT3, PSMA7, DNAJC8, SNAPIN, MCM4, AP3M1, NEMF, NUBP2, COPS4, SQOR, EIF2S1, ACLY, SAR1B, ARHGDIA, ACOT13, PCM1, USP14, ASPH, ITPA, EPN1, EIF4A1, CSTA, MARCO, LILRB2, SPRR2A, ACAA2, CLCC1, ARHGAP17, ADAR, DNM2, TF, HK3, ESD, APPL1, POLR2C, SERPINB8, COX4I1, PRDX5, PSMB4, ATP6V1G1, CLNS1A, APOBR, PRXL2A, FAHD1, FAM107B, VASP, STRN, FBP1, ARL6IP4, CZIB, STX8, XRCC1, PEA15, GGA1, SERPINA1, ENOPH1, RBMX, LGALS1, XRCC5, MRPL46, SF3B3, HSPA8, ARAP1, TMSB4X, CTSZ, SEPTIN9, PCBP1, NEDD8, LGALS9, DEK, HNMT, ALDH16A1, NDUFB10, LIMD1, VPS26A, ACADVL, CNN2, SPCS2, CCDC93, LYZ, GLRX5, MRPS26, RAB21, ITGB2, LTF, C1QB, PEPD, EEF1E1, STXBP2, CLEC12A, SCAMP3, RPS15A, YWHAH, PUF60, LAMTOR2, VPS4A, PSMB3, COMMD1, FDX1, FCGR2C, KCTD12, PSMB6, IDH3B, RPN1, CIAO2B, OSBPL11, NUDC, APOE, NAPA, NPC2, EPS15, SF3B4, ECHS1, PSAPL1, BLOC1S3, UFC1, HP1BP3, FTH1, HEXA, ABCF2, DTX3L, HNRNPM, DENR, SLC27A3, ATP5PF, THYN1, PSMA6, LPCAT2, RNASE6, LTA4H, YTHDF3, OLA1, TPM4, TACC3, HIBCH, PIP, CELF2, ITSN2, SUB1, TLN1, GOT1, PLSCR1, IMPDH2, PECAM1, SUMO1, RTN3, DDT, TUBA1C, HNRNPU, SCGB1D2, ECH1, LMAN2, GSS, TUBB4B, LAMP2, EEF1D, ACTR2, BLMH, RPS5, FDPS, RPS21, UGP2, ATP5PO, ATP5MG, SNX6, NOP56, XPO1, ELAVL1, NRAS, DLST, CMC1, EIF3K, CLIC2, ECM1, HSPE1, SEPTIN2, PPP1R7, LCP2, RPL27A, COPZ1, RAP2B, LAMTOR5, YTHDF2, STOM, LSM8, UQCRB, SKIC2, LUC7L3, GABARAPL2, DDX17, TCIRG1, PRDX3, RAD23B, TPP2, DDX6, OTUD6B, RPL13A, SOD1, PACSIN2, SERPINB12, CHMP2B, RAN, SNRPD2, SMAP1, TYMP, GSN, HLA-DRB5, ELOC, NUMB, DRG1, DUSP3, RPL4, ERLIN2, EML4, PRKAR1A, DFFA, EIF5B, CD44, PAICS, PXN, EIF5, TRMT1L, PCNA, MBP, SRP14, DNAJB1, ARHGAP30, RHOA, HVCN1, RAB4B, PSTPIP1, HS1BP3, PPP1R2, ILF3, TBCA, TEX264, PPA1, DECR1, LRRC8C, PFDN4, CCDC22, SRP72, NDUFA13, ME2, SEPTIN6, CALML3, ABI3, IL18, WASF2, TMEM43, ZG16B, ETFA, COMMD8, LILRB1, AKR1B1, MARCKS, ARL1, FAM50A, MOV10, EIF3G, FXN, GPX4, C1QBP, PSME3IP1, PPM1A, CDV3, CCDC43, FASN, SRSF3, EEF1A1, MAP1S, SKIC8, GON7, PABPC4, CHMP2A, NIBAN2, RPS27, AKAP13, WDR1, DCTN5, CACYBP, FUCA1, SIGLEC1, TAOK1, KDM5B, PFDN6, HIP1, SUMO2, ALOX5, CD74, FKBP2, HSPA5, CD59, STOML2, MAN2B1, FCER1G, ARPC2, EPPK1, HNRNPD, HSPA9, UBQLN1, CD81, CALU, GLUL, GSTO1, PSMA2, AIP, CCT4, GIGYF2, CHMP4A, SRXN1, APOC1, NDUFS1, VIM, RDH11, CRYBG1, TBCB, NIPSNAP3A, CCT2, HERC2, ADPRS, CAST, RPL6, GNB2, BIN2, MYL12A, UQCRFS1, ATXN2L, PCBP2, RABEP2, ARL6IP5, CTSB, ATP6V1C1, MRTO4, ALAD, TUFM, SAR1A, CCT5, NIT1, PPT1, TRIM28, S100A9, PSME3, ARFGAP3, MATR3, ABI1, MPST, PCCB, NARS1, FXR2, DDRGK1, BOLA2, GLOD4, SDF4, SLC25A5, PSMD14, LARP1, CIB1, RACK1, ENPP4, PLOD1, PCNP, ST13, APOL2, RPS19, RBM25, DEFA3, ICAM3, FLNA, SIGLEC7, RNPEP, GSR, TFG, EEA1, NDUFA5, ARFIP2, HEXB, CLTC, COMMD2, GSTK1, AIF1, RANBP3, RBM39, MPEG1, AIMP1, GADD45GIP1, DAB2, ARHGAP25, CREG1, CIRBP, TAGLN2, CD276, SRI, COX5A, CAPG, KIAA0930, PLCB2, MRC1, ACP1, LRP1, CNOT1, UFD1, HDHD2, SH3BGRL, TES, CC2D1A, INPP5D, RPA3, FABP3, NFU1, NDUFB9, HMGB1, LCN1, PPM1B, MRPS14, IFI30, GNAS, PSMC1, AP3B1, MCCC1, STAU1, NDUFV2, SIRPA, ATP6V1B2, FKBP8, UCHL3, PPP2CA, RPL38, TFRC, CYP27A1, SRP68, SMARCC2, MIX23, CCT6A, GNS, NDUFS8, PRDX6, OTUB1, RPL37A, SCAF4, NAA10, PLEK, GLS, HNRNPH3, FABP5, UBE2L6, PHGDH, RAB1B, BABAM1, LRPPRC, TLE3, AZGP1, CYB5B, GPRIN3, DNAJB12, PCK2, SNRPA1, EVI2B, SEPTIN11, PSMD4, IRGQ, ARHGEF7, FNBP1, PAFAH1B3, GNB1, KARS1, MYDGF, HEBP1, PSMD3, GABARAP, PGRMC2, TRAPPC6B, SERPINB1, NDUFA12, RIN3, PDCD4, LILRA6, HLA-DPA1, PIK3AP1, HSPA4, TXNDC12, CCT3, PRPF8, CYC1, PSMB1, PARK7, H4C1, PFDN5, PSAP, STX12, RBM47, CTSL, LSM1, MCCC2, NAP1L1, GID8, USO1, RP1L1, CD99, HLA-DPB1, ALDH2, PDHB, KCTD5, UBA1, RBMS1, HNRNPL, RPS28, DNPEP, NAPG, EIF4E2, ACTG1, PLOD3, AHCY, HNRNPC, HSPH1, GNG10, YARS1, NONO, ATP5F1D, VPS28, SPTAN1, LY86, HLA-DQB1, RPS4X, SWAP70, VPS35, FLII, MTAP, LGALS3, GCN1, WBP2, FCN1, GNL1, AKR7A2, GLB1, ISOC1, GATAD2B, TOP1, PPA2, ANP32A, TTC9C, CRYZL1, LIPA, PRDX4, PCBD1, PYM1, GANAB, TALDO1, EPB41L2, KPRP, MLEC, SEC22B, PSMC2, NIT2, IDH1, CDSN, FNTA, RPL24, LSM3, SRSF1, MTREX, CS, ERAP1, SHTN1, LSM2, ALOX5AP, IST1, RAB10, ARHGDIB, H2BC13, MCTS1, CA2, RTRAF, EDC4, EIF3D, SHFL, G3BP1, MRPS23, ACTR3, DCD, FARSA, AIFM1, IDI1, MRPS22, PGK1, MAPRE1, RABEP1, CPPED1, HMGB2, EIF4E, CMPK1, PEX19, S100A10, MRPS28, RAB8B, OSTF1, RPS3A, MRPS18B, SCAF8, KGD4, HYOU1, RAB2A, HPRT1, ITGB1, CBR1, RSU1, GSTM1, SCP2, CAPZA1, PICALM, SEC61B, PKP1, COPS8, RPL10, COTL1, SNRPN, NDUFA2, NCCRP1, HTATIP2, RDX, ATP6V0A1, CCDC6, AP1M1, CD33, RPS9, CORO1A, GPNMB, GLO1, SRRM2, RAB11FIP1, SF3A1, OS9, PPP1R12A, KIF13B, RPLP0, TRNT1, ANKHD1, SSR1, SNX1, ATP6V0A2, LRRC25, MCOLN1, RBM3, YWHAG, IVD, AGO1, NDUFAB1, PPIF, SSR4, SDHB, GMFB, LZIC, AARS1, ANXA7, AP1B1, THEMIS2, SASH3, RPS17, SNAP23, LGALS7, OGFR, PSMD10, PRRC1, TPR, TXNL1, CTSS, DYNC1LI1, LDHB, RPS8, ITGAM, RPS27A, ACOT1, ENO1, PRPS1, PCYOX1, SEC11A, CDK5RAP3, SF3B5, PRPSAP1, LDHA, CTSH, WAS, FUBP3, SERPINA12, DYNC1H1, SERBP1, PI4K2A, CTBS, AIMP2, SLC35A4, ASCC3, STUB1, CES1, CIAO1, GRHPR, UBE2Z, PURB, VSIG4, DDX23, ATP6V0D1, ATP6V1H, DBI, PAK1, MRPL12, SART1, LRRC8D, SRSF2, HSD17B10, VTA1, MYCBP2, DCTN4, APBB1IP, GGH, ICAM1, NUP210, PGAM1, AGPS, YWHAB, SPECC1, YBX1, SLC9A1, LARP4B, TNNI3, RPL5, THRAP3, KCNAB2, EIF4B, RNF13, ACTB, UQCRC2, GLUD1, ACE, PDCD5, CLEC5A, CNBP, CPVL, DYNLT3, CTNND1, LAMP1, ETFB, EIF3H, RPS20, EIF2A, RPS4Y1, PTPN12, IRF2BP2, HNRNPR, WDR44, GSDME, NAGK, UBE2K, EIF3E, PHACTR2, MARS1, ARHGEF1, C11orf98, LOC102724594, CASP14, ERH, ARL6IP1, ACTR1B, LAMTOR3, EVL, SIGLEC9, DSC3, HAVCR2, RHEB, COX7A2, OCIAD1, ATP5PD, NDUFB3, PDCL3, HEBP2, SFN, PARP4, TOM1, ATG3, DDX1, RPL35, SNRPE, CCDC88A, RAB5C, MTPN, CEACAM8, ABHD12, TOP2A, TSNAX, VPS36, STRAP, MKI67, LIMA1, EHD1, PAFAH1B2, TOLLIP, FXR1, ECI1, FAU, SNRNP70, NDUFA6, EIF2AK2, TRAPPC12, CRELD2, TUBA1A, RPL7A, EIF3A, SUMF2, CRKL, RAB11B, DDX5, ATP2A2, BASP1, SGTA, EIF4EBP1, SDSL, VPS37B, SUCLA2, NUCLEOLIN, PDXK, NUP54, CPSF6, DBT, TMPO, MYOF, CD300A, DDX46, DOK2, STK4, RPL31, CSNK2B, TMX1, EIF3I, DYNC1I2, MINK1, MYO1G, GTF2F1, CEP170, STMN1, RPS11, ANXA2, CKAP4, FKBP1A, SPRYD7, CPS1, DDAH2, THOC7, RAD23A, ACTBL2, ALCAM, TMX3, LRRC8A, MRPL49, EIF3C, RPS10, EFHD2, PSMB9, RPL36, STAT1, TSLIG3A, THUMPD1, LSM12, HNRNPA3, SYNE1, NUCB2, NR3C1, RPS29, PSMD1, RPL10A, FCAR, DCTN1, VDAC3, PSMD9, SEPHS1, SH3GLB1, USP5, HLA-DRA, PDXDC1, ACP2, RGS10, ARSA, CORO1B, G6PD, ADGRE5, ALDH1A1, POLR2E, PPP1R9B, SULT1A1, USP15, CAPNS1, ILF2, DNAJC13, TRAPPC3, ARHGAP18, NSFL1C, SARS1, PHPT1, SF1, RAC2, SARNP, HNRNPH2, CD14, SDCBP, CYBA, RUVBL2, CSRP1, PGLS, NCF2, SPRR1A, ATP6V0C, ARFGAP1, RPL32, SUMF1, PIN4, ARPC5, PDAP1, TUBB, MYH9, NECAP2, ARF1, PLIN3, HNRNPF, ZPR1, CORO1C, SF3B1, DNASE2, HLA-A, BCL2L13, PSMD8, CSK, ARRB1, CLIP2, RBM14, SPAG9, UBXN1, RPL36AL, B2M, GLA, PPP1R12C, IKBKG, PDCD6, DBNL, ANPEP, G3BP2, DCXR, FMNL1, PAXX, ATP6V1D, POR, HNRNPH1, DICER1, RPS6KA3, CHCHD2, FKBP4, ADRM1, CSE1L, FUBP1, CPOX, ABHD10, PURA, RPL7, SEC13, GTF2F2, SF3A3, PPIA, VCL, ATP5PB, ANXA1, PTRHD1, CCT8, STX4, CD300LF, PPIB, PLEKHO2, TRIM25, PSMB2, NSUN2, UCHL1, MRPL24, SEC31A, ACTN1, EIF3L, ADA2, VSIR, VAPB, CAP1, PRAM1, HLA-DRB1, FH, CHMP3, H1-5, RPL17, CSTB, MDH1, ZCCHC8, TTC1, HADHA, COMMD6, PDIA3, ACAT2, ATP5F1B, BSG, RPS14, SSB, CDC37, PFDN1, CAPZA2, BLOC1S2, FBP2, DCUN1D1, MPP1, H1-10, EWSR1, PPP2R1A, PPID, PGRMC1, TXN2, BCAP31, NHERF1, EIF1AY, SLC25A6, CALM3, HCLS1, MYO1F, HSD17B4, ASCC2, UBAP2L, RPSA, TBXAS1, DPP7, TUBB6, ATP5ME, CTSC, PRKRA, SERPINB6, NPM1, CARD9, ATL3, LST1, PBDC1, ITGAX, LSP1, HDHD5, GARS1, FARSB, LRRC59, CHMP1A, PPP1R18, MIF, TXLNA, TCP1, LIMS1, ERP29, NAA50, HBA1, NDUFS6, TGM2, LPXN, SEPTIN7, MYO1C, STK26, CYBB, ERP44, TGOLN2, PDLIM5, KLC1, EIF2S2, OSTM1, GIMAP4, CEP290, CD48, MRPL40, TXNDC5, RPS6KA1, DNAJA2, FAM120A, TUBB4A, NAMPT, EIF4G1, CLIC1, SLC4A7, COX17, CFL1, RPLP1, AGTRAP, VTI1B, RCN2, TMED9, GATD3, FCGR1A, WDR37, DMXL2, VBP1, PSMC6, PLD1, UBXN4, RPL18A, DSC1, ARF6, UBE2M, RPS7, SLC25A11, NEB, GPX1, PSME1, RBBP4, GAK, HDGF, IL1A, BTF3, UFM1, RALY, SHMT2, GATD1, ACTR1A, TRAFD1, PLD3, DYNC1LI2, CST6, NUMA1, TRMT112, ERLIN1, CYCS, RPL28, RPL29, PSMD2, PPP6R1, S100A8, COMMD5, SNX5, MRPL14, UROD, RPL11, S100A7, GLRX3, F11R, ARSB, UQCRC1, LAMTOR1, RPL18, GCHFR, SNRNP200, PTDSS1, EGLN1, ATP6V0D2, PAG1, GCA, SNCA, NELFE, PRKAR2A, HINT1, MYO9B, ANXA6, ARFGAP2, NUDT9, CAMK1, GBA1, GSTP1, HNRNPUL1, SND1, PSMA5, IMMT, MTHFD1, COLGALT1, CD68, ARL8B, TOP2B, ZYX, PTBP1, CSNK2A2, RRBP1, COX6B1, DKC1, CHMP4B, APMAP, ADPGK, ESYT1, SGSH, NHLRC3, NCF4, SUGT1, IWS1, UAP1L1, MYADM, SERPINB2, ATIC

Column: 41467_2025_60084_MOESM11_ESM.xlsx-LUCAT1_ChIRP-MS-Unnamed_3
Genes (315): CFL1, TLN1, GAPDH, SSBP1, PRDX1, CLIC1, HADHA, MNDA, FKBP15, FBP1, SND1, CALR, ATP6V1G2, GNAI2, IDH2, ANXA1, RAB1A, P4HB, LMNA, POLDIP3, LGALS1, CAPZB, CCT3, FDX1, ACTB, ILK, RAB7A, SHMT2, HNRNPH1, HSD17B4, RPS21, EFHD2, REL, YWHAQ, MYOF, HSP90B1, IDH3A, ACACA, HADHB, ACAA2, KHDRBS1, UBA1, PLIN3, FERMT3, RPS3, PRDX5, AHNAK, MVP, MIF, FLNA, PDIA4, HSPA5, APOBR, SNX5, OGDH, ZYX, ITGAM, AARS2, RBM14, PRDX3, SRSF6, NNT, SRSF2, DPYSL2, ECH1, HNRNPU, BCAP31, PCCA, ATP5PO, CALML5, UQCRC2, RNH1, EEF1D, VIM, COX5B, NCEH1, MYADM, IARS2, RAB11A, ATP5F1B, HCK, RTN1, XRCC6, PPIA, HNRNPA3, ESYT1, SQOR, IVD, MAPK1, APEH, ANXA2, HSPE1, LONP1, WDR1, EIF4A1, PFKL, XRCC5, ENO1, RPL6, HSPA9, PRKDC, SUCLA2, TPI1, MCCC2, CYP27A1, FH, CAPG, ACAT1, CNDP2, SAFB, TAGLN2, TMSB4X, RRBP1, MSN, CYRIB, LCP1, AARS1, DYNC1H1, H1-2, GMFG, PHB1, PDHB, TRIM28, ATP6V1A, HNRNPK, GLIPR2, H1-5, EFTUD2, PCK2, GRSF1, VDAC2, LTA4H, ATP2A1, SRRM2, MYH9, WARS1, ATP6V1E1, HNRNPD, SAMHD1, PSMA3, HNRNPF, SRC, H1-3, CHCHD3, HSP90AA1, WIPF1, EIPR1, RBMX, TRAP1, ATP5F1A, PFN1, ETFB, SDHA, HCLS1, NONO, PKM, ACTR3, AKR1A1, SARNP, HSPA8, FUBP1, MCCC1, PSMB6, SLTM, SEPTIN2, ACSL1, ACTR2, DBNL, PCBP1, ACTG1, EEF1A1, CCT8, NPM1, PABPN1, LDHB, LUC7L2, H2BC4, ANXA4, PTPN6, HNRNPC, TST, LGALS7, COLGALT1, RAB13, PC, MYL6, H1-4, SNRNP200, PMPCB, S100A11, MDH2, CTSB, ATG3, HNRNPA1, FABP5, H1-10, ACTN4, LAP3, PPP1R11, SCAMP3, LGALS9, TKT, GOT2, CAND1, ETFA, CCAR2, PTBP1, CLTC, COPG1, SFPQ, HSPA1B, RPS12, FLII, RAC2, ETHE1, ATP1A1, VCP, CAT, TYMP, DECR1, KPNB1, MATR3, MAPRE1, HSP90AB1, H2AC14, STIP1, CAP1, EIF3J, FASN, ZC3HAV1, RPSA, DDX39A, CAPZA2, VPS35, ACLY, PRKCSH, GDI2, YWHAG, KIF5B, TFRC, DHX9, ALDH2, UQCRFS1, ALDH4A1, PAICS, CS, CCT2, LDHA, ECI1, PGK1, ACOT1, TMPO, LASP1, RPL4, UBA52, S100A8, ATP6V1B2, CYFIP1, GLUD1, FSCN1, HSPD1, VCL, HK1, EHD4, DLD, CKAP4, COMT, CDC37, HNRNPA2B1, HNRNPM, PLEC, LRPPRC, COPZ1, MACROH2A1, KHSRP, PGD, HK3, KCTD12, ACADM, SRSF1, EEF1G, ACO2, H3C15, STMN2, EEF2, RAN, LSP1, YWHAZ, AP2A1, TUBB, PCCB, RPS8, COPB2, S100A6, ME2, SUCLG1, ATP5PD, ALDOA, CORO1A, TUBB4B, TCP1, TUBB6, ALYREF, EMD, TUFM, NUP107, DDX17, YWHAE, PDIA3, SF3B3, H4C1, TUBA1B, ERH, SF1, ITGB2

Column: 41467_2025_60084_MOESM11_ESM.xlsx-ROCKI_ChIRP-MS-Unnamed_3
Genes (250): RPS3, CLIC1, FABP5, RPS19, RPN2, HSDL2, DSG1, GCDH, SOD2, HNRNPK, MRPL1, RPL4, CAT, RPS11, PRDX5, RPL7, DGLUCY, ALDH1L2, HNRNPH3, RAN, ACO2, NPM1, GFM1, KBTBD8, YWHAG, AHNAK, RPL17, SQOR, ALOX12B, TPI1, IDH3G, NSUN4, GLS, C1QBP, ACSF2, ME2, GRPEL1, ALDH9A1, ECH1, ATP5F1A, H4C1, MTHFD2, HSPA9, SUCLA2, HNRNPA3, ACAD9, RBM14, HIBCH, PCK2, S100A9, TMEM263, HMGCL, SHMT2, MCCC1, HNRNPD, PCCA, RPL6, SLIRP, MRPL12, ATP5F1B, STOML2, CALML5, PDIA3, PPIA, TARS2, PPIF, NLN, ALDH1L1, NCCRP1, GRSF1, PCCB, ANXA1, ISCU, CDSN, COX5B, CORO1A, DLD, CAP1, RPSA, ATP5PB, NUCLEOLIN, ITGB2, RPL13, ECHS1, BCAP31, CA2, RPS18, PHB1, EEF2, LARS2, TNNI3, ALDH18A1, IDH3A, ALDH6A1, PRDX1, PLEC, PYCR2, HSPA8, YARS2, ALDOA, GUK1, CS, PPA2, IDH2, PMPCA, AARS2, NDUFA10, RPL12, LGALS7, SUCLG1, ACOT9, ENO1, S100A6, S100A8, IDH3B, CPT2, AK3, PMPCB, VIM, MSN, HSP90AB1, HARS2, SSBP1, LMNA, AK4, PC, SRSF1, ATAD3A, MATR3, HADH, UQCRC1, KHDRBS1, GSTK1, PDE12, P4HB, PKM, MRPL11, PHGDH, PDHB, ACSS1, ACAA2, HDHD5, DLST, S100A11, MRPL43, SERPINB3, NADK2, IVD, LYPLAL1, CCT6A, HADHB, KPRP, HSP90B1, SDHA, PDPR, PNPT1, LRPPRC, DECR1, SUCLG2, TAGLN2, PDHA1, HADHA, HSPE1, NDUFA5, MCCC2, HSD17B10, MDH2, HNRNPA2B1, MTHFD1L, HNRNPU, HNRNPM, MRPL37, HINT2, PRDX3, RPS3A, HNRNPA1, JUP, OXCT1, DAD1, ETFA, LONP1, RPL18, IARS2, AK2, SFPQ, CCAR2, ACTG1, TRMT10C, DSC1, RPL7A, LAP3, ATP5PO, DHX9, YWHAZ, CTSD, RPL31, AFG3L2, ETFB, ACADVL, ARG1, EEF1D, NDUFAF3, RPL23A, ACADS, ACACA, RPS14, DARS2, NONO, TRAP1, MRPS22, ATP5PD, OAT, DSP, PKP1, LMNB1, BCKDHA, HSPB1, DDX5, CLPX, SARS2, POF1B, BASP1, DCD, ECI1, DCXR, HNRNPL, HSPA5, HSPD1, KHSRP, HNRNPC, ALDH1B1, ETHE1, LDHA, H1-5, WARS2, ACADM, MYH9, CASP14, ZMPSTE24, A2ML1, TIMM44, ALDH2, GOT2, TUFM, ACAT1, FH, OGDH, NNT, ATP5F1D, RPL22

Column: 41467_2025_60084_MOESM12_ESM.xlsx-hnRNPL_CLIP-MS-Unnamed_3
Genes (136): HSPE1, CLIC1, SLIRP, DAP3, PTMA, RPL5, GADD45GIP1, CCAR2, GAPDH, ATP5F1B, GC, SYNCRIP, MRPL49, ACTB, RBP4, PCBP1, RPS12, SERPINA3, MRPL20, RPS26, AGT, PFN1, KHSRP, MRPL15, LGALS1, HSPD1, C1QB, MRPS17, SLC25A5, RPL37A, RPS8, PDIA3, HNRNPUL2, MRPS28, RALY, FGB, NONO, TCP1, FGA, H3C15, B2M, KHDRBS1, HSPA8, FUBP3, GSTP1, SERPINF2, HP, NPM1, LDHA, NUCLEOLIN, YWHAZ, TF, HSP90B1, TGM6, HSPA9, CAP1, TUBA1C, MRPS31, YWHAE, ATP5F1A, EEF2, MRPL4, MRPL19, HNRNPK, CALR, HNRNPA2B1, MRPS9, HSPA5, HNRNPA0, PTBP1, HPX, AIP, HNRNPU, HNRNPD, MRPS7, HNRNPC, HNRNPR, S100A8, AMBP, MRPS21, ORM1, FGG, PKM, SQOR, HNRNPM, CDCA5, EIF4A2, PDIA6, HNRNPA1, LUC7L2, VIM, RPL17, MRPS23, PTCD3, ILF2, S100A11, HNRNPF, QKI, HNRNPH1, A2M, P4HB, ILF3, KRT6B, SERPINC1, HNRNPAB, LRPPRC, ALDOA, MRPS33, MATR3, LMNA, MRPS22, SRSF3, HNRNPUL1, HNRNPL, ZNF587B, C3, H4C1, CKB, ACTN4, SERPINA1, RPS7, RPS3A, HNRNPDL, TTR, MRPS14, CEP20, ORM2, AHSG, CFL1, AZGP1, HNRNPH2, HSPB1, ACTG1, C1QA, ENO1, CCT5

Column: 41467_2025_60084_MOESM14_ESM.xlsx-Tabelle1-Supplementary_Data_12_Grad-seq_profile_of_major_protein_machinery_components_and_lncRNAs
Genes (158): TCERG1, HSPA5, BAX, PSMA7, SF3A3, HSPE1, LSM5, SF3A1, MESD, RPS26, CCAR2, RPS10, PSMD14, LOC102724594, SRSF2, EIF3H, EIF3C, AIFM1, POLR2C, EIF3M, DDX39B, HSP90AA1, RPS8, TCEA1, PSMB4, SF1, PSMC5, PSMC3, HSPB1, ADRM1, PRPF8, PSMD4, RPS21, RPS2, SART1, YWHAG, YWHAE, RPS3, PSMA1, CDC37, PSMB6, RPS25, DHX15, SRSF1, CCT7, CCT2, EIF3D, RPS4X, PSMD8, RPS9, PSMD3, RPS27L, HSPA1B, RPS19, PSMD10, RPS15, BCL2L13, CCT6A, RPS5, PSMB10, HSPH1, PSMB2, PSMA5, PSMD2, PSMB1, SRSF3, RPS20, GTF2F2, RPS14, RPSA, RPS12, TRIM28, PSME3, SUB1, PSMC1, LSM8, CCT3, USP39, RPS15A, PSMD11, PSMC2, EIF3I, EIF3G, PSME2, YWHAB, GTF2F1, RPS6, FAU, PSMD7, YWHAQ, PSMB7, RPS18, PSMA2, PSMA3, U2AF2, SRSF6, RPS16, CCT5, PSMB9, EIF3B, EIF3E, YWHAZ, RPS7, RPS28, CCT8, TCP1, EIF2A, RPS24, PSMB5, SF3B4, RPS17, EIF3L, POLR2E, PSMA6, CASP1, PUF60, SF3B5, CARD9, RPS13, RTCB, EIF3K, RPS27, RPS29, PSMC6, PSMA4, CCT4, RPS3A, RPS4Y1, TBCA, HSP90AB1, EIF3F, PSMD13, HSPA8, PSMD9, SNRNP70, RPS23, PSMB3, RPS27A, SF3B1, PSMC4, PYCARD, LSM2, EIF3A, EIF1, SNRNP200, EFTUD2, HSPD1, PSME1, SF3B3, SNRPA1, PSMB8, EIF3J, HSPA4, SNRPC, YWHAH, SF3B2, RPS11, PSMD1
